Paper: PMC9238271
Gene lists read by software from the paper's tables and supplementary files (Rummagene). Names were converted to human gene symbols, whatever the organism studied; row order is not kept.

Column: 12915_2022_1317_MOESM5_ESM.docx-1-Receptor
Genes (7): CXCR4, EGFR, FPR2, GRPR, IL6R, KDR, MET

Column: 12915_2022_1317_MOESM5_ESM.docx-1-Natural_ligand
Genes (7): CXCL12, EGF, GRP, HGF, IL4, IL6, VEGFA
